Paper: PMC8571899
Gene lists read by software from the paper's tables and supplementary files (Rummagene). Names were converted to human gene symbols, whatever the organism studied; row order is not kept.

Column: 12974_2021_Article_2307.nxml--Gene
Caption: RNA was extracted from cortical tissue and cells using a commercial RNA isolation kit (RC11**2**)  Primer sequencesAIM2NLRP3NLRP1NLRC4P62LC3IL-18IL-1ββ-actin
Genes (6): AIM2, IL18, MAP1LC3A, NLRC4, NLRP1, NLRP3
